Paper: PMC4900663
Source: Rummagene, which extracts columns of genes from supplementary tables. Genes are given as human symbols even where the study used another organism, and not in the table's order.

Column: pone.0157232.s001.xlsx-Table2-Unnamed_8
Caption: of SNPs with P values < 1.0 x 10−3 is included in supplement file (**S1 Table**)  Association results of GWAS for the SSRI treatment response in OCD (P values < 1.0 x 10−3).(XLSX)  Click here for additional data file
Genes (91): A2ML1 ACAN ACSF3 ACTR1B AKR1D1 ARID1B BNIP3L BOD1 BRINP1 C1GALT1 C2orf92 CALD1 CDCA7 CDH8 CERS4 CNTN4 COL13A1 COL19A1 COL5A3 COX5B DDX60L DNAJC6 DSC3 DUSP6 EIF3H EPB41L4A ERC2 ESRP1 FBLN5 FSCB GALNT13 GMDS GNA14 GNAL GRIK2 GRIP1 GRM5 GSG1L HAO1 HAPLN3 HCRTR2 HIVEP3 IGIP IP6K1 ITGA2 KCNG1 KIRREL3 LRRC7 MBD5 MCTP2 METTL13 NALCN NCALD NFATC2 NFIB NIPAL2 NOL4 NRXN1 NXPH1 PATJ PGGHG PHLDA1 PIRT PRDM10 PRDM14 PRDM15 PSAT1 PTPRZ1 RAD50 RBM20 RCN1 RNF123 SEC16B SGO1 SORBS1 TENM2 TENM3 TENM4 THSD7A TLE3 TMTC1 TOX3 TPD52 TRAPPC9 TRIQK USP15 VPS13A WT1 XAF1 ZBTB10 ZMYND11
